Paper: PMC12532864
Source: Rummagene, which extracts columns of genes from supplementary tables. Genes are given as human symbols even where the study used another organism, and not in the table's order.

Column: 12860_2025_556_MOESM2_ESM.docx-1-Genes
Genes (52): ADGRG1, AGRN, ARL2, ATG2A, B3GAT3, BATF2, BCL9L, CDC42BPG, CDCA5, CFL1, DPF2, DPP3, EHBP1L1, EHD1, EIF4G1, EML3, FAU, FRMD8, HCFC1, HNRNPUL2, INTS5, KAT5, KLHL36, MAP3K11, MAP4K2, MARK2, MEN1, MRPL49, MTA2, NIBAN2, OTUB1, PCNX3, PELI3, PFKL, PLCB3, PPP2R5B, PRICKLE3, RAB35, RELA, RPS6KA4, SAC3D1, SCYL1, SF1, SNX12, SNX15, SPINT1, STIP1, SYVN1, TTC9C, TUT1, ZFPL1, ZNF319

Column: 12860_2025_556_MOESM2_ESM.docx-2-Genes
Genes (266): AAK1, ABCB10, ABL2, ABLIM1, ACBD3, ACTN1, ACTR3, ACVR1, ADSS2, AGAP1, AGFG1, AHNAK2, AIDA, ALDH1B1, AMOT, AMOTL1, ANKH, ANO6, ANXA2, ANXA5, AP1S3, ARFGAP3, ARHGAP31, ARHGAP42, ARPC2, ARV1, ASH1L, ATP10A, ATXN1, ATXN1L, B3GALNT2, BACH1, BCL9L, BLZF1, BPNT1, BROX, C1orf198, CAB39, CALD1, CALU, CAP1, CAST, CBL, CCNYL1, CD109, CD55, CDC73, CDCP1, CEP350, CFLAR, CHST3, CLIC4, CLMN, CNN3, COBLL1, COL8A1, COP1, COPA, COPB2, CREB3L2, CRK, CSGALNACT2, CTTNBP2NL, DENND2B, DESI2, DGKH, DOCK5, DRAM2, DSG2, EDEM3, EGLN1, ELK4, ELL2, ENAH, ENDOD1, ENTPD3, ENTPD4, ENTPD7, EPRS1, ETV3, EVC, EXOC8, EXPH5, F11R, FAM107A, FAM114A1, FBXO28, FERMT2, FH, FKBP14, FNDC3B, GABPB2, GALNT2, GLB1L, GLG1, GLIS3, GNG12, GNPAT, GOLGA4, GOLIM4, GORAB, GPX8, H6PD, HDLBP, HDX, HMBOX1, HNRNPU, IGF2R, IL6R, IQGAP1, IRF6, ITGAV, ITGB1, ITGB8, JPH2, JRKL, KCTD20, KDELR3, KIF26B, KLF3, KLHL20, KPNA3, LAMC1, LATS2, LAYN, LEPROT, LGALS3, LIMK2, LIMS1, LPP, LUZP1, MACC1, MACF1, MAML2, MAP3K20, MBNL1, MFGE8, MGAT5, MIA3, MITF, MORC3, MPZL1, MPZL2, MPZL3, MR1, MTM1, MTMR2, MTR, MYH9, MYO1E, NBPF10, NBPF14, NCKAP1, NDEL1, NEK7, NRP2, NT5E, NUMB, NUP133, PACSIN2, PAFAH1B2, PALS1, PAM, PANX1, PARP1, PARVA, PEAK1, PGBD2, PHACTR2, PLCD1, PLEKHG1, PLSCR4, PLXNA2, POGK, POGLUT3, POLH, PON2, PPL, PPP2R3A, PRDM2, PRICKLE1, PRKAA1, PTGFRN, PTPN14, PTPRK, PTTG1IP, RAB27A, RAB3GAP1, RAB3GAP2, RAB43, RAB4A, RAI14, RALGAPA2, RASA2, RASAL2, RBBP5, RBM7, RBMS2, RCAN1, REEP3, RIC1, RIN2, RIT1, RNF115, RNF217, RPS6KC1, RRAGC, SAMD4A, SCYL3, SDCCAG8, SDE2, SEC24A, SFT2D2, SH3PXD2A, SIRAL1, SLC12A8, SLC30A1, SLC39A1, SMURF1, SNAP47, SOCS5, SORBS2, SPRTN, STRN, STX6, SWAP70, SWT1, SYPL1, TAF1A, TAF5L, TBC1D8B, THBS1, TIAM2, TIMP2, TIPRL, TJP1, TLE1, TLN1, TLR5, TMEM39A, TMEM63A, TMPPE, TNRC6B, TOR1AIP1, TOR1AIP2, TP53BP2, TPM1, TPR, TRAM2, TRIP11, TRIP12, TRPV4, UAP1, UTP25, VCL, WDR26, WWTR1, YAP1, YIPF5, ZBTB21, ZBTB38, ZDHHC20, ZMAT3, ZNF669, ZNF678, ZW10
